Paper: PMC9124206 (part 1 of 4)
Gene lists read by software from the paper's tables and supplementary files (Rummagene). Names were converted to human gene symbols, whatever the organism studied; row order is not kept.

Column: 41419_2022_4940_MOESM6_ESM.xlsx-DE_PHFv_sNC-ID
Caption: Dataset 3
Genes (2366): A4GALT, AAMDC, ABCA5, ABCB6, ABCB7, ABCB9, ABCC2, ABCC3, ABCD1, ABCF1, ABHD14A, ABHD14B, ABHD15, ABHD17B, ABHD17C, ABHD4, ACADM, ACAT2, ACE, ACER2, ACER3, ACHE, ACO1, ACO2, ACOT11, ACOT12, ACP5, ACP7, ACRBP, ACSL5, ACSS2, ACTR3B, ACVR2B, ADAM12, ADAM19, ADAM22, ADAM23, ADAM32, ADAMTS10, ADAMTS14, ADAMTS15, ADAMTS17, ADAMTS18, ADAMTS7, ADAMTSL4, ADAP1, ADAP2, ADCK2, ADCY5, ADCY6, ADD3, ADGRF1, ADGRG2, ADHFE1, ADIRF, ADORA1, ADORA2A, ADRA1B, ADRA1D, ADRB2, ADSS1, AEBP1, AFAP1L2, AFF1, AFF3, AFG3L2, AGPAT1, AHRR, AHSA1, AIF1L, AIFM2, AK3, AK5, AKAP6, AKAP9, AKIRIN1, AKR1B1, AKR1E2, AKR7A2, ALDH1A3, ALDH3B1, ALDH4A1, ALDH5A1, ALG14, ALPG, ALS2CL, AMT, ANGEL1, ANK3, ANKHD1-EIF4EBP3, ANKRD1, ANKRD10, ANKRD18B, ANKRD29, ANKRD34B, ANKRD37, ANKRD52, ANKRD6, ANKRD61, ANKRD9, ANLN, ANO1, ANO10, ANO5, ANO9, ANXA9, AOAH, AOX1, AP1M2, AP2M1, AP3B2, AP3S1, AP3S2, AP4S1, APAF1, APOBEC3G, APOC1, APOE, APOL1, APOL2, APOL3, APOLD1, APOOL, APRT, ARAP2, ARG2, ARHGAP26, ARHGAP29, ARHGAP30, ARHGEF10L, ARHGEF16, ARHGEF18, ARHGEF26, ARHGEF35, ARHGEF40, ARHGEF5, ARHGEF6, ARHGEF9, ARID1A, ARID3B, ARID5B, ARL10, ARL14, ARL6IP5, ARL8B, ARMC3, ARMC9, ARMCX2, ARMCX6, ARRB1, ARRB2, ARRDC2, ARSI, ARSJ, ASAP2, ASGR1, ASIC2, ASMTL, ASPHD2, ASXL3, ATAT1, ATG2A, ATL1, ATP11C, ATP2A1, ATP2A3, ATP2B1, ATP2B4, ATP6V1E1, ATP6V1F, ATP8B1, AVIL, AVPR2, AZU1, B3GALNT1, B3GAT1, B3GNT2, B3GNT6, B3GNT7, B4GALNT1, BACE2, BARX2, BATF3, BBIP1, BBOF1, BBS5, BCAS3, BCKDHB, BCL2L1, BCL2L10, BCL2L2, BCL6, BCL7A, BCL9, BCOR, BEX3, BFSP1, BGN, BICD2, BICDL1, BIN1, BIRC3, BIRC7, BLOC1S5, BMAL2, BMF, BMP2, BMP5, BNIP1, BOLA3, BORCS7, BRPF1, BRSK1, BRWD3, BSN, BTBD19, BTBD2, BTBD9, BTG2, BTN2A1, BTN2A2, BUD23, C10orf90, C10orf95, C11orf96, C12orf56, C12orf57, C12orf75, C14orf132, C14orf93, C16orf46, C1QL4, C1QTNF1, C1QTNF12, C1QTNF6, C1RL, C1S, C1orf115, C1orf226, C1orf74, C21orf58, C22orf23, C2CD4C, C2orf81, C4orf33, C5, C6orf47, C7orf57, C9orf78, CA8, CABCOCO1, CACNA1D, CACNA1H, CACNB4, CACNG4, CACNG6, CACNG7, CADM4, CADPS2, CALB2, CALD1, CAMK1, CAMK2A, CAMK2N2, CAMSAP3, CAPG, CAPN11, CARF, CARMIL1, CARMIL2, CARS2, CASP1, CASP6, CBLN2, CBR4, CBS, CBY1, CCDC107, CCDC112, CCDC136, CCDC149, CCDC159, CCDC28B, CCDC32, CCDC40, CCDC47, CCDC6, CCDC61, CCDC69, CCDC74B, CCDC8, CCDC85C, CCDC88A, CCDC89, CCL2, CCL28, CCL5, CCL7, CCM2, CCN2, CCN5, CCND1, CCND2, CCNO, CCNP, CCSAP, CD164, CD27, CD274, CD40, CD46, CD58, CD68, CD69, CD74, CD79A, CD83, CD99L2, CDADC1, CDC14B, CDC26, CDC42BPA, CDC42EP1, CDH1, CDH15, CDH17, CDH2, CDH4, CDIPT, CDK5R1, CDK5RAP2, CDK6, CDKL2, CDKN1A, CDON, CDX2, CEACAM1, CEACAM19, CEBPA, CEBPB, CELSR2, CELSR3, CEMIP2, CENPB, CENPE, CENPF, CENPI, CENPN, CENPV, CEP126, CEP15, CEP41, CEP72, CES1, CES4A, CFAP157, CFAP36, CFAP418, CFAP54, CFAP57, CFAP58, CFAP68, CGB7, CGGBP1, CGREF1, CHCHD10, CHCHD3, CHD1L, CHDH, CHGB, CHMP7, CHRNA7, CHRNB2, CHST11, CHST14, CILK1, CIMAP1B, CISH, CITED2, CKMT2, CLCN4, CLCN7, CLDN10, CLDN11, CLDN16, CLDN20, CLDN23, CLDN3, CLDN6, CLDN9, CLIC4, CLMB, CLNS1A, CLOCK, CLVS2, CMBL, CMPK2, CMSS1, CMTM3, CMTM4, CMTM6, CNBP, CNIH3, CNN1, CNOT6L, CNOT9, CNPY4, COBLL1, COL12A1, COL13A1, COL16A1, COL1A1, COL21A1, COL22A1, COL4A1, COL4A5, COL5A1, COL6A1, COL6A3, COL7A1, COL8A2, COLGALT1, COMMD3, COQ2, COQ3, CORO1A, CORO2A, CORO2B, COX6B2, CP, CPA4, CPEB3, CPLANE2, CPLX1, CPNE4, CPT1A, CRABP2, CREB3L3, CREB3L4, CREBL2, CREG1, CRH, CRLF1, CRPPA, CRYBG3, CSF2, CSNK1G3, CSPG4, CSRNP1, CSRP2, CSTPP1, CTAGE4, CTBP2, CTDNEP1, CTF1, CTH, CTNND1, CTSF, CTSH, CTSL, CTSO, CTSS, CTSV, CTTN, CUBN, CUX1, CUX2, CX3CL1, CXCL16, CXCL2, CXCL3, CXCL5, CXXC5, CYB5A, CYB5R2, CYB5R4, CYCS, CYGB, CYLD, CYP26B1, CYP27B1, CYP4V2, CYP51A1, CYREN, CYSRT1, CYTH1, DAB2IP, DAGLA, DARS1, DAW1, DBP, DCAF5, DCBLD2, DCHS1, DDAH2, DDN, DDR2, DDRGK1, DDT, DDX19A, DDX28, DDX49, DDX60, DDX60L, DEDD2, DENND11, DENND1A, DENND2C, DENND5A, DEPTOR, DERA, DESI1, DESI2, DFFA, DGCR6, DHCR24, DHDH, DHRS4, DHRS7, DHTKD1, DHX58, DISP2, DKK3, DLG1, DLG5, DLGAP1, DLL1, DLX1, DLX2, DMC1, DMD, DNAAF8, DNAH1, DNAH10, DNAI4, DNAJA4, DNAJC12, DNAJC18, DNAJC30, DNAJC5, DNAJC6, DNER, DNHD1, DNM1, DNMT3B, DNPH1, DOC2B, DOCK10, DOCK2, DOT1L, DPH1, DPH2, DPH3, DPYD, DRAM1, DRAXIN, DRC9, DRD2, DSC2, DSP, DTX3, DTX3L, DTX4, DUSP18, DUSP3, DUSP7, DUSP9, DYNC1I1, DYNLT2, DYNLT4, DYRK1B, EBI3, ECHDC2, ECI1, ECPAS, EDARADD, EDEM1, EDN1, EEIG2, EFCAB14, EFCAB7, EFEMP1, EFHD1, EFNA1, EFNB1, EFR3B, EGFL7, EGFR, EGLN3, EGR3, EHD2, EIF1B, EIF2B2, EIF3F, EIF4A1, EIF4G1, EIF4G3, EIF5B, ELAPOR1, ELFN1, ELL, ELOA, ELOVL5, ELOVL6, ELOVL7, EMB, EME2, EML4, EN2, ENC1, ENDOD1, ENKD1, ENTPD6, ENTPD7, ENTREP2, EOLA1, EOLA2, EPAS1, EPB41L5, EPCAM, EPHA10, EPHA2, EPHB2, EPHB3, EPN1, EPN2, EPN3, EPPK1, EPS8L1, ERAP1, ERAP2, ERC1, ERCC6, EREG, ERF, ERI2, ERN1, ERO1A, ESPN, ESRP1, ETNK2, ETV4, ETV7, EVI2B, EVI5, EVI5L, EXOC3L4, EXOC6, EXOC7, EXPH5, EZH1, F2R, F3, F8, FAABTP, FADS2, FADS3, FAF2, FAHD1, FAM107B, FAM110A, FAM114A2, FAM117A, FAM124A, FAM13A, FAM151B, FAM167B, FAM171A1, FAM171B, FAM174B, FAM174C, FAM185A, FAM221A, FAM222A, FAM234A, FAM32A, FAM50A, FAM53B, FAM53C, FAM78A, FAM89A, FARS2, FAS, FBLIM1, FBLL1, FBXL12, FBXO25, FBXO27, FBXO36, FBXO43, FBXO45, FBXO6, FBXW4, FBXW7, FCHO1, FCHSD2, FDX1, FEZ1, FFAR4, FGD3, FGFBP1, FGFBP3, FGFR2, FGFRL1, FGGY, FHIP1A, FHOD3, FIBCD1, FIBP, FICD, FIG4, FILIP1L, FIS1, FKBP1A, FKBP1C, FKBP5, FLAD1, FLNC, FLOT1, FLYWCH2, FMN2, FMNL3, FMO5, FMR1, FN1, FNDC10, FNIP2, FNTB, FOSB, FOSL1, FOXA1, FOXD1, FOXO1, FOXO4, FOXP4, FOXRED2, FOXS1, FRK, FRMD3, FRMD4B, FRRS1, FSBP, FSTL1, FSTL4, FTL, FUOM, FUZ, FYCO1, FYN, FZD1, FZD9, G0S2, G3BP2, G6PC3, GAA, GABBR1, GABPB2, GABRA4, GAD1, GAL, GAL3ST4, GALNT6, GALNT9, GAMT, GANAB, GAPDHS, GAREM1, GARIN2, GARIN5A, GASK1B, GATA6, GATB, GBA1, GBP1, GBP2, GBP3, GBP4, GBX2, GCA, GCH1, GCLM, GCNT4, GCSAM, GDA, GDAP1, GDAP2, GDF5, GDPD3, GDPD5, GEM, GEMIN5, GET1, GFPT2, GGN, GGT1, GGT5, GID8, GIP, GIPC3, GJB6, GK5, GLI1, GLI3, GLIPR1, GLIPR2, GLMP, GMPR, GNAQ, GNAZ, GNB1L, GNG11, GNPDA1, GNPTAB, GOLGA4, GOLGA8A, GOLGA8H, GOLGB1, GOLIM4, GORAB, GP1BA, GPAA1, GPAM, GPATCH11, GPATCH4, GPER1, GPR150, GPR153, GPR3, GPR37, GPR37L1, GPR63, GPRC5B, GPRC5C, GPRIN1, GPSM3, GRAMD1C, GRAMD2B, GRIN1, GRIN2D, GRIP1, GRK1, GRM4, GRTP1, GSAP, GSKIP, GSTM4, GSTO2, GTF2E2, GTF2F1, GTF2H3, GUCD1, GUCY1A2, GUK1, GXYLT2, H2BC11, H2BC15, H2BC21, H3C2, H4C9, H6PD, HABP4, HAP1, HAPLN3, HARBI1, HAS2, HAS3, HBQ1, HDGF, HDLBP, HEATR4, HEATR5A, HECTD2, HELB, HELLS, HELZ2, HERC3, HERC5, HERC6, HES1, HEXB, HEXIM1, HGSNAT, HHEX, HHIPL2, HIC1, HID1, HINT2, HIP1, HIPK1, HIRIP3, HIVEP2, HIVEP3, HK2, HLA-B, HLA-F, HMCN1, HMGCS1, HMGN1, HMGN3, HMGN5, HMSD, HNRNPH1, HOMER3, HOXA13, HOXA2, HOXA3, HOXB13, HPDL, HPF1, HPSE, HS6ST1, HSD17B1, HSD17B11, HSD17B8, HSD3B7, HSDL2, HSF2BP, HSPA12A, HSPA6, HSPB1, HSPG2, HTATIP2, HTR7, HYKK, ICA1L, ICAM1, ICAM4, IDE, IDH3A, IER5L, IFI44, IFIH1, IFIT2, IFIT3, IFITM10, IFNAR1, IFNAR2, IFT27, IFT46, IGDCC4, IGF2, IGF2R, IGFBP3, IGFBPL1, IGFN1, IGSF3, IGSF8, IGSF9B, IKBKE, IKZF4, IL10RB, IL11, IL12RB1, IL15, IL15RA, IL17RB, IL17RC, IL17REL, IL18R1, IL1A, IL1R1, IL22RA1, IL27RA, IL2RG, IL31RA, IL32, IL34, IL4R, IL6R, INA, INAVA, INCA1, ING4, INO80D, INSR, INTS1, INTS5, INTS9, IQCE, IRF1, IRF5, IRX3, IRX5, ISCU, ISG20, ISG20L2, ITGA1, ITGAM, ITGB3, ITGB8, ITPR1, ITPR2, IZUMO4, JAKMIP3, JAZF1, JDP2, JOSD1, JPH3, JRKL, JUN, KATNB1, KBTBD3, KBTBD8, KCNA7, KCNC1, KCNC4, KCND1, KCNE2, KCNG1, KCNH3, KCNH4, KCNIP3, KCNK15, KCNK3, KCNQ2, KCNQ4, KCTD18, KCTD19, KCTD2, KCTD5, KCTD6, KCTD9, KDM2B, KDM5A, KIAA0040, KIAA0319, KIAA1217, KIAA1614, KIF13A, KIF3A, KIF3B, KIF3C, KIF9, KIRREL2, KITLG, KL, KLC2, KLF11, KLF12, KLF5, KLF9, KLHDC10, KLHDC3, KLHDC7B, KLHDC8B, KLHDC9, KLHL14, KLHL24, KLHL31, KLHL35, KLRG1, KNDC1, KPNA7, KPNB1, KRABD4, KRAS, KREMEN1, KREMEN2, KRT37, KRT75, KRT80, KRT81, KRT86, KYAT1, L1CAM, LACC1, LAMA4, LAMA5, LAMC2, LAMC3, LAMP3, LAMTOR1, LANCL1, LAPTM4B, LAPTM5, LARP4B, LATS2, LBH, LBX2, LCN2, LCTL, LDAF1, LDB1, LDLRAP1, LEF1, LENG1, LEPR, LFNG, LGALSL, LGR4, LHFPL6, LIMK1, LIMS1, LIPA, LIPG, LITAF, LMAN1, LMNB2, LMO2, LMO7, LMTK3, LMX1B, LNP1, LNPEP, LONP1, LONRF1, LONRF2, LOX, LOXL1, LOXL4, LPAR6, LPCAT1, LPGAT1, LPIN3, LRFN5, LRP4, LRRC1, LRRC3, LRRC32, LRRC57, LRRC58, LRRC61, LRRC8B, LRRCC1, LRRK1, LRRN2, LRTOMT, LSAMP, LSMEM1, LSR, LTB, LTBP1, LTBP2, LY6K, LY75, LYG1, LYL1, LYN, LYPD5, LZTS3, MACF1, MACROD1, MADCAM1, MAF1, MAGEE1, MAGI1, MAGI2, MAK16, MAP10, MAP1A, MAP1S, MAP2, MAP2K5, MAP3K10, MAP3K12, MAP3K21, MAP3K3, MAP3K8, MAP4K4, MAP7, MAPK6, MAPK8IP1, MAPK8IP2, MAPK8IP3, MAPK9, MAPKAPK3, MAST3, MATCAP2, MBD5, MBLAC1, MBOAT1, MCAM, MCC, MCIDAS, MCOLN1, MCOLN2, MCUR1, MDGA1, MDK, ME1, MED11, MED30, MEF2A, MEF2C, MEGF8, MEGF9, MELTF, MEMO1, MESD, MESP2, MEST, METRNL, METTL15, METTL21A, METTL22, METTL25, MEX3D, MFAP3, MFAP3L, MFSD2A, MFSD6, MGAT4A, MGAT5, MGAT5B, MGLL, MGMT, MICA, MICAL2, MICU3, MIDEAS, MIGA1, MINDY2, MIPOL1, MISO1, MKNK2, MKRN1, MLKL, MLPH, MLXIPL, MMD, MMP15, MMP24, MMP28, MMP9, MNS1, MOB1A, MOK, MORC4, MORF4L1, MORN4, MOSPD1, MOSPD2, MPDZ, MPND, MPZL1, MR1, MRAP2, MRC2, MREG, MRGBP, MRNIP, MROH6, MRPL15, MRPL37, MRPL4, MRPS12, MRPS34, MRTFA, MSANTD1, MSLN, MSMO1, MSRB3, MSS51, MST1, MT1A, MT1E, MT1F, MT1M, MT1X, MTCL3, MTCP1, MTF1, MTIF3, MTMR1, MTMR10, MTMR11, MTMR8, MTR, MTSS1, MTSS2, MUC12, MUC3A, MX1, MXD1, MXRA5, MXRA8, MYCBP, MYH14, MYH15, MYO5A, MYO5C, MYO6, MYO7A, MYOM3, MYORG, MYOZ3, N4BP3, NAALAD2, NAB1, NABP1, NACAD, NACC1, NALF2, NAP1L2, NAT1, NAT16, NATD1, NAV1, NBPF1, NBPF11, NBPF3, NCLN, NCR3LG1, NDC1, NDE1, NDRG1, NDRG2, NDRG4, NDUFA7, NDUFB8, NEBL, NECAB1, NECTIN1, NEIL1, NEK11, NEK3, NEK7, NEK9, NETO2, NEU4, NEURL1B, NEURL2, NF2, NFAM1, NFE2L3, NFKB2, NFKBIA, NFKBIE, NGEF, NGFR, NHERF2, NHLRC1, NHLRC2, NHLRC3, NHS, NIBAN1, NICN1, NIN, NINJ1, NIPAL2, NIPSNAP1, NKAIN1, NKAIN4, NKD2, NKX3-1, NKX6-2, NLRC5, NMD3, NME3, NMNAT1, NOC3L, NOCT, NOG, NOL4, NOLC1, NOS3, NOSIP, NOTCH3, NOTCH4, NPDC1, NPEPL1, NPHP1, NPHS1, NPM3, NPPA, NPR1, NPW, NR0B2, NR1H3, NR5A2, NR6A1, NRAS, NRGN, NRIP3, NRROS, NSF, NSRP1, NSUN4, NSUN7, NT5M, NTN1, NUDCD3, NUDT10, NUDT22, NUDT8, NUP62CL, NUPR1, NXPE3, NXPH4, OAF, OAS1, OAS2, OAS3, OASL, OBSCN, OBSL1, OCEL1, ODR4, OGDHL, OGFR, OGFRL1, OLFML2B, OPHN1, OPTN, OR1F1, ORC2, ORC3, OSBP2, OSBPL3, OSCAR, OSMR, OSR2, OTUD4, OTX1, OXCT1, OXLD1, OXR1, OXSR1, OXTR, P2RY2, P4HA3, PADI1, PADI2, PADI3, PAF1, PAK1, PALD1, PALLD, PAPLN, PAPPA, PAPSS2, PAQR5, PARM1, PARP12, PARP14, PARS2, PASK, PAX2, PAX9, PBX4, PCBD2, PCBP4, PCDH1, PCDH7, PCDHA12, PCDHA4, PCDHAC2, PCDHB13, PCDHGA6, PCDHGB7, PCDHGC5, PCGF5, PCK2, PCMTD1, PCSK1N, PCSK4, PCTP, PCYOX1L, PDE10A, PDE5A, PDE6B, PDGFA, PDGFC, PDK3, PDP2, PDX1, PDZD4, PELP1, PERM1, PERP, PFKL, PFN2, PFN4, PGD, PGF, PGM2, PGM3, PGPEP1, PHB1, PHETA2, PHF11, PHF13, PHF5A, PHGDH, PHOSPHO1, PHTF1, PICK1, PID1, PIGK, PIGL, PIGN, PIGP, PIGT, PIGV, PIK3CD, PIK3IP1, PIK3R3, PIM1, PINX1, PIR, PKDCC, PKIA, PKIB, PKP1, PKP2, PLB1, PLCD4, PLCG1, PLCG2, PLCXD1, PLD3, PLD6, PLEK2, PLEKHA3, PLEKHA4, PLEKHA5, PLEKHA8, PLEKHB1, PLEKHG1, PLEKHJ1, PLEKHM1, PLIN2, PLLP, PLPPR3, PLTP, PLXNA2, PMP22, PNPO, POC1B, PODXL, POFUT3, POGLUT3, POLA2, POLB, POLD1, POLD4, POLR2C, POLR2D, POMGNT2, POMT2, POU2F2, PPARG, PPFIBP2, PPIA, PPIL1, PPM1B, PPM1D, PPM1F, PPM1K, PPOX, PPP1CB, PPP1R11, PPP1R12A, PPP1R13B, PPP1R14C, PPP1R15B, PPP1R37, PPP1R3B, PPP2R1A, PPP2R1B, PPP2R3B, PPP3CA, PPP4R2, PPP4R4, PPT1, PRAF2, PRDM16, PRDM4, PRDM8, PRDX2, PRDX4, PRKAA2, PRKAG2, PRKAR1B, PRKG1, PROB1, PROM2, PRPF4, PRPF6, PRPSAP1, PRR5, PRRC2C, PRRG2, PRRG4, PRRX1, PRRX2, PRSS16, PRSS22, PRSS23, PRSS27, PRSS33, PRTFDC1, PRTG, PRUNE1, PSCA, PSD, PSD3, PSKH1, PSMB10, PSMB9, PSME2, PSORS1C1, PSPH, PTBP2, PTCH1, PTGER1, PTGER2, PTGFRN, PTGR2, PTK2, PTP4A2, PTP4A3, PTPMT1, PTPN11, PTPN13, PTPRF, PUDP, PXDN, PYCARD, PYGO1, QNG1, QPCT, QPRT, RAB11FIP3, RAB15, RAB20, RAB26, RAB30, RAB33A, RAB38, RAB39A, RAB39B, RAB3B, RABAC1, RABEPK, RABL3, RAC1, RAC2, RAET1E, RAPGEF3, RASA3, RASAL2, RASEF, RASGRP3, RASL10A, RAVER2, RBBP8, RBKS, RBM15B, RBM7, RBP4, RBP7, RBPMS2, RCAN3, RCC1L, RCHY1, RDM1, RDX, REC8, REEP5, RELL1, RELL2, RET, RFC2, RFT1, RFX3, RGL1, RGL3, RGPD8, RGS19, RGS20, RHOBTB1, RHOH, RHOQ, RHOV, RIBC1, RIGI, RILPL2, RIMS3, RIN3, RINL, RIOK3, RIPK4, RMND5A, RNASEH1, RNASEL, RNASET2, RND1, RND2, RNF10, RNF128, RNF138, RNF141, RNF144B, RNF180, RNF207, RNF208, RNF32, RNF6, RNFT2, RNLS, ROBO1, ROCK2, ROR1, ROR2, RPAP1, RPH3AL, RPL26L1, RPL28, RPL39, RPP25L, RPS6KL1, RPUSD1, RPUSD2, RRAD, RRM2, RSF1, RSRC1, RTCA, RTEL1, RTL10, RTL5, RTN2, RTN4R, RTN4RL2, RTP4, RUNDC3A, RWDD2B, RXRA, RXRB, RYR1, S100A10, S100A2, S100A4, S100A5, S1PR3, SAMD11, SAMD13, SAMD14, SAMD8, SAMD9L, SARM1, SAT1, SATB2, SATL1, SAYSD1, SBDS, SBF1, SBK1, SBK3, SCAF8, SCAMP5, SCAND1, SCARA3, SCARF1, SCARF2, SCG2, SCG3, SCG5, SCIN, SCML2, SCN1B, SCNN1B, SCP2, SCRN1, SCYL3, SDC1, SDC3, SDCBP2, SDHAF3, SDHC, SDR16C5, SEC14L2, SEC14L5, SEC16B, SEC22A, SELENOM, SEMA3A, SEMA3C, SEMA4D, SEMA4F, SEMA6C, SEMA7A, SERGEF, SERINC2, SERINC5, SERPINB8, SERPINB9, SERPINH1, SERPINI1, SETD7, SEZ6L2, SFMBT2, SFRP1, SGCB, SGIP1, SGK1, SGK3, SGTB, SH2B1, SH2B3, SH3BGRL, SH3BP2, SH3D19, SH3KBP1, SH3RF1, SH3RF3, SH3TC1, SHC2, SHISAL1, SHTN1, SIK1, SIMC1, SIN3B, SIRAL2, SIRPA, SKIC3, SKIL, SLC12A5, SLC12A7, SLC14A1, SLC15A3, SLC16A14, SLC16A2, SLC16A6, SLC17A7, SLC18B1, SLC22A23, SLC22A31, SLC24A5, SLC25A15, SLC25A18, SLC25A24, SLC25A30, SLC25A4, SLC25A43, SLC25A45, SLC2A1, SLC2A12, SLC2A6, SLC30A4, SLC33A2, SLC34A3, SLC35E4, SLC35G1, SLC35G2, SLC37A1, SLC37A3, SLC38A4, SLC38A5, SLC38A7, SLC39A10, SLC39A3, SLC39A4, SLC39A8, SLC39A9, SLC40A1, SLC41A2, SLC41A3, SLC43A2, SLC44A1, SLC45A1, SLC47A1, SLC4A11, SLC4A3, SLC6A15, SLC6A8, SLC71A1, SLC7A11, SLC8A1, SLC9A2, SLC9A3, SLCO4A1, SLFN11, SLFN12, SLITRK2, SMAD2, SMAD5, SMARCA1, SMARCA5, SMARCD3, SMARCE1, SMCO4, SMIM10, SMIM11, SMIM5, SMO, SMOX, SNAI1, SNAP25, SNCB, SNN, SNORC, SNPH, SNRNP35, SNTA1, SNX22, SNX27, SNX7, SOCS1, SOD2, SOX18, SOX8, SOX9, SP4, SP6, SPAG1, SPAG5, SPAST, SPATA6, SPC24, SPCS3, SPDYE2, SPDYE2B, SPEG, SPINT1, SPMIP4, SPNS1, SPNS2, SPNS3, SPOCD1, SPOCK2, SPPL2A, SPRING1, SPRY2, SPTBN2, SPTBN5, SPTSSA, SQLE, SQSTM1, SREK1, SRF, SRGAP2, SRPK1, SRPRA, SRR, SRRD, SRRM1, SRSF12, SRXN1, SSBP3, SSC4D, SSC5D, SSR3, SSTR2, ST3GAL2, ST3GAL4, ST8SIA4, STAC, STAG1, STAP2, STARD4, STARD5, STARD7, STC1, STIMATE, STK11IP, STK16, STK38, STK38L, STK4, STMN3, STOX2, STRN, STX11, STX12, STX6, STXBP3, STYK1, STYXL1, SUDS3, SUFU, SUGP1, SULT2B1, SUMF2, SUN3, SUOX, SUPT3H, SUSD1, SUSD2, SUSD3, SUV39H2, SV2A, SVIL, SYAP1, SYDE1, SYN1, SYNE1, SYNGAP1, SYNJ2BP, SYNM, SYP, SYPL1, SYPL2, SYT1, SYT11, SYT5, SYT8, SYTL4, SZRD1, TACC1, TACO1, TADA3, TAF11, TAF12, TANC1, TAP1, TAP2, TAS1R3, TATDN2, TAX1BP1, TBC1D10C, TBCEL, TBKBP1, TBL1XR1, TCEANC2, TCP11L2, TDRD7, TEAD4, TEC, TECPR2, TENT5A, TET1, TEX15, TEX22, TFAP2C, TFCP2L1, TFDP2, TFPI, TGFA, TGFB1, TGFB2, TGFB3, TGFBI, TGFBR1, TGFBR3, TGIF2, TGM2, THAP10, THBD, THBS1, THBS3, THNSL2, THOC2, THOC5, THOC7, THRA, THRAP3, THSD1, THY1, TIAM1, TIFA, TIGD1, TIGD7, TIMP2, TINAGL1, TJP2, TLE2, TLE5, TLK1, TLL2, TLR2, TLR3, TLR4, TM4SF18, TM4SF19, TM7SF3, TMA7, TMC7, TMC8, TMCO4, TMEM109, TMEM121, TMEM123, TMEM127, TMEM129, TMEM130, TMEM132A, TMEM132E, TMEM141, TMEM143, TMEM145, TMEM151A, TMEM158, TMEM164, TMEM167B, TMEM170B, TMEM175, TMEM184A, TMEM198, TMEM216, TMEM229B, TMEM233, TMEM25, TMEM254, TMEM42, TMEM62, TMEM63B, TMEM64, TMEM65, TMEM79, TMEM81, TMEM87B, TMEM8B, TMF1, TMOD1, TMOD2, TMPRSS2, TMSB15B, TMTC2, TNFAIP2, TNFAIP3, TNFRSF10B, TNFRSF11A, TNFRSF18, TNFRSF1B, TNFRSF9, TNFSF10, TNFSF13B, TNIK, TNIP1, TNIP2, TNK2, TNKS, TNNT1, TNS4, TOMM22, TOR2A, TP53I11, TP53INP1, TP53INP2, TPBGL, TPK1, TPM2, TPM4, TPPP3, TPSG1, TRABD2A, TRAF1, TRAF3IP3, TRAF5, TRAF7, TRAK1, TRANK1, TRAPPC1, TRAPPC12, TRAPPC6A, TRIB3, TRIM16, TRIM22, TRIM36, TRIM38, TRIM46, TRIM65, TRIM66, TRIML2, TRIP6, TRMT10A, TRNP1, TRPM8, TRPV3, TSC22D1, TSC22D2, TSKU, TSLIG3C, TSPAN13, TSPAN18, TSPAN33, TSPYL1, TSPYL5, TTC23, TTC39B, TTC39C, TTC7B, TTC9B, TTL, TTLL12, TTLL5, TTLL7, TTPA, TTYH1, TTYH2, TUB, TUBB2B, TUBD1, TUFT1, TUSC1, TUT7, TVP23B, TVP23C, TXNDC16, TXNIP, UBA7, UBALD2, UBE2D2, UBE2H, UBE2V1, UBE3A, UBE4A, UBL7, UBXN4, UFSP1, UGDH, UHMK1, UHRF2, ULBP2, ULBP3, ULK1, UNC119, UNC13A, UNC13B, UNC5B, UPF3A, UPK3B, UQCC1, UQCC5, UQCC6, URB1, USE1, USF1, USF3, USP18, USP2, USP25, USP3, USP40, USP8, UTP14C, VAC14, VAMP5, VAMP8, VASH2, VASN, VAT1, VCPKMT, VDR, VEZT, VGF, VLDLR, VOPP1, VPS25, VPS37B, VRK2, VSTM1, VSTM2L, VWDE, WASHC2A, WBP2, WDFY1, WDR24, WDR25, WDR41, WDR45, WDR54, WDR5B, WDR83, WDR88, WDR91, WDTC1, WFIKKN1, WIPI2, WNK1, WNK2, WNK4, WNT10A, WNT3, WNT5A, WNT9A, WT1, WWC1, WWC2, XAF1, XKR7, XYLB, YJEFN3, YRDC, YY1, ZBED3, ZBED6, ZBED8, ZBTB41, ZBTB47, ZBTB5, ZC3H12B, ZC3H12C, ZC3H13, ZC3H8, ZCCHC10, ZCCHC3, ZCWPW1, ZDHHC11, ZDHHC11B, ZDHHC17, ZDHHC2, ZDHHC22, ZDHHC23, ZDHHC5, ZDHHC7, ZEB2, ZFHX2, ZFP36L1, ZFP91, ZFX, ZFYVE16, ZFYVE9, ZG16B, ZHX1, ZKSCAN2, ZMYM3, ZMYND12, ZNF101, ZNF106, ZNF134, ZNF17, ZNF19, ZNF213, ZNF22, ZNF235, ZNF236, ZNF24, ZNF253, ZNF256, ZNF268, ZNF275, ZNF318, ZNF333, ZNF35, ZNF350, ZNF358, ZNF425, ZNF429, ZNF433, ZNF467, ZNF468, ZNF469, ZNF488, ZNF512, ZNF512B, ZNF528, ZNF555, ZNF565, ZNF579, ZNF581, ZNF585A, ZNF594, ZNF599, ZNF616, ZNF618, ZNF641, ZNF681, ZNF688, ZNF70, ZNF708, ZNF717, ZNF737, ZNF747, ZNF749, ZNF768, ZNF785, ZNF792, ZNF837, ZNF853, ZNF865, ZSWIM5, ZW10, ZWINT

Column: 41419_2022_4940_MOESM6_ESM.xlsx-DE_NCTv_sNC-ID
Caption: Dataset 3
Genes (637): ABCA1, ABCA4, ABCG2, ABHD16B, ACOT12, ACP5, ACSL5, ADA, ADAM19, ADAMTS10, ADAMTS15, ADAMTS7, ADCY5, ADCY7, ADIRF, ADRA1B, AGR2, AKT3, ALDH1L2, ALDH2, ALPG, ALPL, AMIGO2, AMPD3, AMZ1, ANGPTL4, ANK2, ANKRD1, ANKRD33B, ANPEP, APOBEC3B, APOL3, AQP1, ARHGAP22, ARHGAP32, ARHGAP45, ARHGEF16, ARHGEF40, ARID5A, ARID5B, ARL14, ARL4D, ATOH8, ATP13A2, ATP9A, B3GNT6, BACH2, BBS9, BCAS3, BCAT1, BDH1, BEST3, BGN, BHLHE40, BMF, BMP5, BMPR2, BPGM, BRME1, BST1, BTBD19, BUB1, C14orf132, C1QL4, C1R, C1orf226, C3, CA12, CABCOCO1, CABLES1, CALD1, CAP2, CAPG, CASP10, CBFB, CBLB, CCDC74A, CCDC74B, CCDC85C, CCL20, CCL5, CCN2, CCNB1, CCNB2, CCNP, CCPG1, CD22, CD37, CD69, CDCA3, CDH1, CDH6, CDKN1A, CDKN2C, CEACAM19, CEBPD, CEMIP2, CEP55, CEP70, CERCAM, CERK, CFAP20DC, CFAP251, CFAP54, CFB, CGB7, CGB8, CHI3L2, CHPF, CHRNA10, CHST11, CLDN14, CLDN3, CLEC18A, CLIC3, CLMP, CLN8, CLTB, CMTM3, CNIH3, CNNM4, COL1A1, COL22A1, COL4A1, COL4A2, COL5A1, COL7A1, CPM, CRABP2, CRISPLD2, CRLF1, CSRNP1, CST1, CTHRC1, CTNNAL1, CTSC, CXCL5, CXCL6, CYB5R5, CYGB, DDB2, DEPDC1B, DEPP1, DEPTOR, DHRS12, DHX58, DIO3, DLL4, DLX1, DLX2, DNAAF4, DNAI4, DNAJC12, DNAJC6, DNM1, DNM3, DOCK2, DORIP1, DRAXIN, DRD2, DSE, E2F2, E2F8, EDN1, EFNA1, EFNA2, EFR3B, EGR1, EGR2, EGR3, EIF4EBP1, ELF3, ELMOD1, EML1, EPAS1, EPHA4, EPHB2, EPHX2, ESAM, EXOC3L4, EYA2, F2R, F2RL1, F2RL2, FAM117B, FAM167B, FAM174B, FANCD2, FANCE, FERMT1, FEZ1, FFAR4, FGF1, FGFBP3, FHOD1, FHOD3, FIBCD1, FILIP1L, FKBP1C, FKBP7, FLNC, FLRT2, FLRT3, FOXC2, FOXN3, FOXS1, FRMD6, FRMPD3, FSTL1, FSTL4, FURIN, FYN, G0S2, GAL, GALNT10, GALNT16, GALNT6, GALNT9, GARNL3, GASK1B, GCAT, GDPD5, GFPT2, GGT5, GIP, GJA1, GLI1, GLI2, GLIPR1, GOLGA7B, GPC4, GPR157, GPRC5A, GRB10, GRHL3, GRID1, HECA, HERC5, HGF, HGSNAT, HMGA2, HPDL, HPSE, HS3ST6, HSBP1L1, HSPA12A, HTR1D, HTRA1, ICOSLG, ID3, IFIT1, IFIT2, IFIT3, IGF2, IGFBP3, IGFBP6, IGFBP7, IL11, IL17RB, IL17REL, IL18BP, IL31RA, IL4I1, INAVA, INHBA, INHBB, INPP4B, INSYN2B, IQCN, IQGAP2, ISM2, ITGA10, ITGA11, ITGA5, ITGAV, ITGB3, ITGB4, JAG1, JCAD, JUNB, KANSL3, KCNA7, KCNC3, KCNH4, KCNK3, KCTD11, KDM6B, KDM7A, KIAA0930, KIF16B, KIT, KLC4, KLF7, KPNA7, KRT19, KRT8, KSR2, L3MBTL3, LAMA3, LAMB3, LAPTM5, LBH, LEPR, LGR4, LIMD2, LIMK1, LIMS1, LIMS2, LINGO1, LIPH, LOXL4, LPCAT2, LRP1, LRP4, LRRC15, LRRC36, LRRC8C, LRRN2, LTB, LTBP2, LTBP3, LY6K, LYL1, LYPD5, MAMDC2, MAP2, MARCKSL1, MATN2, MBOAT2, MCAM, MDGA1, MEGF6, MEX3B, MFAP2, MFGE8, MLLT11, MMP14, MMP17, MMP2, MMP9, MND1, MPV17L, MRAS, MRC2, MRTFA, MSC, MT1A, MT1F, MT1X, MT2A, MVB12B, MX1, MXRA5, MYL9, MYO10, MYO18A, MYO5C, MYOM3, MYORG, NAV1, NCAPG, NEDD9, NEGR1, NEIL3, NEK2, NEURL1B, NFASC, NIBAN1, NKAIN2, NKAIN4, NKX6-2, NOG, NOTUM, NPHS1, NPTXR, NR4A1, NR6A1, NRP2, NT5E, NTF4, NUAK1, OAS2, OASL, OCIAD2, OIP5, OLFM2, OPRL1, ORC1, OSBP2, OXTR, P2RX2, P2RY2, P4HA3, P4HTM, PACS1, PACSIN3, PALD1, PALLD, PAPLN, PAPPA, PARM1, PBK, PBXIP1, PCDH18, PCDHB8, PCDHGA5, PCDHGB7, PCDHGC5, PCED1B, PCOLCE2, PDCD4, PDE2A, PDE4C, PDGFA, PDGFB, PDK4, PDLIM7, PGM2L1, PHLDB1, PIK3AP1, PIK3CD, PIK3IP1, PIMREG, PITPNM2, PITX3, PKIA, PKP1, PLA2R1, PLAC8, PLEK2, PLEKHA7, PLIN2, PLIN4, PLXNA4, PMEPA1, PODXL, POMT2, PPFIBP2, PPL, PPP1R13L, PPP1R1B, PPP2R2B, PPP2R3A, PRDM1, PRKAB2, PRR5L, PSCA, PTGER4, PTHLH, PTPRK, PTX3, RAB17, RAB26, RAB27B, RAB37, RAB3B, RAC2, RAD54B, RAI14, RAP1GAP, RASL11A, RBM24, RBP4, RCSD1, RHOU, RIPOR3, RMI2, RND1, RNF121, RNF128, RNF157, ROBO4, RORA, RPS6KA2, RRAD, RTN2, RUMY4, RUNX1, RXFP4, RYBP, SAA2, SAMD11, SAMD14, SARM1, SBK3, SCAMP2, SCG2, SCIN, SCNN1A, SDR16C5, SECTM1, SEMA6B, SEMA7A, SERINC2, SERPINE1, SERPINE2, SFMBT2, SGK1, SH2D2A, SH3PXD2B, SHANK2, SHISAL1, SIK1, SIM2, SKIL, SLC16A14, SLC25A18, SLC26A2, SLC29A1, SLC38A5, SLC4A8, SLC6A15, SLC9B2, SLFNL1, SLIT3, SLITRK2, SLITRK6, SMAD7, SMN2, SMOX, SMURF2, SNAI1, SNED1, SORCS2, SOX21, SOX4, SOX9, SPAG5, SPC25, SPDL1, SPHK1, SPMIP4, SPNS2, SPOCK1, SPOCK2, SPRY1, SPSB1, SPTB, SPTSSB, SRPX, SSBP3, SSTR5, STARD13, STEAP1, STEAP1B, STEAP2, SULF2, SULT1A1, SUN3, SYNE1, SYNE3, SYT1, SYT5, TBXA2R, TCEAL1, TCF7, TCHH, TCP11L2, TENT5B, TERT, TESMIN, TFEB, TGFB1, TGFB3, TGFBI, TGFBR3, TGM2, THBD, THBS1, TIMP2, TIPE3, TK1, TMC4, TMC7, TMEM117, TMEM132E, TMEM158, TMEM233, TMEM255A, TMEM59L, TMEM92, TNFAIP8, TNFRSF11B, TNFRSF1B, TNS2, TOP2A, TPM1, TPST2, TRHDE, TRO, TRPA1, TSC22D3, TSPAN1, TSPAN12, TTC9, TTC9B, TTLL1, TUBA1A, TUBA4A, TXNIP, TYMS, UBTD1, UCN2, ULK1, UNC5B, UPK1B, UPK3B, USP43, USP51, USP6, VASN, VDR, VEGFA, VEPH1, VSIG10L, WDR76, WHRN, WIPF1, WIPI1, WNT10A, WNT3, WNT9A, XYLT1, YPEL2, ZDHHC1, ZDHHC11B, ZDHHC22, ZFP36L1, ZNF117, ZNF185, ZNF367, ZNF385A, ZNF469, ZNF530, ZNF619, ZNF737, ZNF827
